Paper: PMC13785438 (part 2 of 2)
Source: Rummagene, which extracts columns of genes from supplementary tables. Genes are given as human symbols even where the study used another organism, and not in the table's order.

Column: 18_2026_6408_MOESM1_ESM.xlsx-DEGS_DIFFERENTIATED-PROLIFERATI-UPREGULATED_IN_DIFFERENTIATED
Genes (1657): ABCA13 ABCA5 ABCC6 ABCD2 ABHD12B ABLIM2 ACAA2 ACACB ACADL ACAP1 ACBD7 ACE2 ACKR2 ACKR3 ACP3 ACSBG1 ACSS1 ACSS3 ADA2 ADAMTS8 ADCY2 ADGB ADGRB2 ADGRL1 ADGRL3 ADGRV1 ADH1C ADH6 ADH7 ADPRHL1 ADTRP AGBL2 AGBL3 AGBL4 AGO4 AGR3 AK7 AK8 AK9 AKAP14 AKAP3 AKAP6 AKNA ALAD ALDH1A1 ALDH2 ALDH3B1 ALDH3B2 ALDH5A1 ALMS1 ALPK3 AMN AMOT AMTN ANGPT1 ANK3 ANKDD1B ANKFN1 ANKMY1 ANKRD13A ANKRD35 ANKRD36 ANKRD36B ANKRD36C ANKRD37 ANKRD42 ANKRD44 ANKRD45 ANKRD54 ANKRD65 ANKRD66 ANKUB1 ANOS1 ANPEP ANTXR1 AP4M1 APBB1 APCDD1 APOBEC3A APOBEC4 APOD APOL4 APPL2 AQP1 AQP10 AQP4 AQP5 AQP7 ARHGAP18 ARHGAP31 ARHGAP44 ARHGEF33 ARHGEF38 ARHGEF6 ARL13B ARL3 ARL6 ARMC2 ARMC3 ARMH1 ARMH4 ARRB1 ARRDC3 ARRDC4 ARX ASAP3 ASB14 ASB9 ASPG ASRGL1 ASTN2 ATF7IP2 ATG9B ATL1 ATP10B ATP12A ATP13A5 ATP2A3 ATP6V0A4 ATP6V1B1 ATP6V1C2 ATP8A1 ATP8B4 AXDND1 AXIN2 AZGP1 B3GALT4 B3GALT5 B9D1 B9D2 BAALC BAIAP3 BATF BBOF1 BBOX1 BBS12 BBS5 BBS9 BCAS1 BCAS3 BCL2L14 BCL2L15 BCL6 BCO1 BCO2 BDH1 BDH2 BEND5 BEST2 BEST4 BICC1 BIN2 BIRC3 BMERB1 BMF BNIPL BOC BPIFA1 BPIFB1 BST1 BTN3A2 C10orf67 C10orf95 C11orf16 C11orf52 C11orf97 C12orf75 C14orf132 C15orf62 C16orf46 C16orf54 C1QTNF12 C1R C1S C1orf141 C1orf53 C1orf87 C2 C20orf96 C21orf58 C22orf15 C22orf23 C2orf15 C5AR1 C5orf15 C6 C6orf118 C6orf52 C7orf57 C7orf78 C8orf89 C9orf152 C9orf72 CA5B CABCOCO1 CABP4 CACNA1D CACNG4 CACNG6 CALCOCO1 CALML4 CALML5 CAMK1D CAND2 CAPN13 CAPN5 CAPN8 CAPN9 CAPS CAPS2 CAPSL CARF CAT CATIP CATSPERD CATSPERE CATSPERG CBX7 CBY1 CC2D2A CCDC102A CCDC110 CCDC121 CCDC13 CCDC138 CCDC146 CCDC148 CCDC157 CCDC158 CCDC160 CCDC17 CCDC170 CCDC171 CCDC175 CCDC180 CCDC181 CCDC184 CCDC187 CCDC190 CCDC191 CCDC28A CCDC3 CCDC30 CCDC33 CCDC34 CCDC40 CCDC60 CCDC66 CCDC69 CCDC73 CCDC74A CCDC74B CCDC78 CCDC80 CCDC81 CCDC89 CCL15 CCL17 CCL28 CCNB3 CCNO CCNP CCP110 CCSER1 CCT6B CD164L2 CD177 CD19 CD302 CD36 CD38 CD4 CD40 CD74 CD96 CDC14A CDC20B CDH26 CDHR3 CDHR4 CDK20 CDKL1 CDKL2 CDKN1C CECR2 CEP112 CEP126 CEP128 CEP162 CEP19 CEP78 CEP97 CERKL CES1 CES4A CETN2 CFAP100 CFAP107 CFAP119 CFAP126 CFAP144 CFAP157 CFAP161 CFAP184 CFAP206 CFAP210 CFAP221 CFAP251 CFAP263 CFAP276 CFAP299 CFAP300 CFAP410 CFAP43 CFAP44 CFAP45 CFAP46 CFAP47 CFAP52 CFAP53 CFAP54 CFAP57 CFAP58 CFAP61 CFAP65 CFAP69 CFAP70 CFAP73 CFAP74 CFAP77 CFAP90 CFAP91 CFAP92 CFAP95 CFAP96 CFAP99 CFB CFD CFI CFP CFTR CGN CHAD CHD9NB CHDH CHI3L1 CHL1 CHN2 CHP2 CHPT1 CHST4 CHST6 CHST9 CIB2 CIBAR2 CIDEB CIITA CILK1 CIMAP1B CIMAP3 CIMIP1 CIMIP2B CIMIP2C CIMIP5 CIMIP6 CIPC CKB CLDN10 CLDN16 CLDN22 CLDN23 CLDN3 CLDN8 CLDN9 CLEC7A CLHC1 CLIC5 CLIC6 CLMN CLUL1 CLXN CMPK2 CMYA5 CNFN CNIH2 CNN1 CNPY4 CNTD1 CNTNAP2 CNTRL COL12A1 COL1A1 COL21A1 COL28A1 COL3A1 COL9A2 COMP COQ8A CP CPAMD8 CPLANE1 CPNE2 CPQ CR1L CRACDL CRACR2A CRACR2B CREB3L1 CRIP1 CRISPLD1 CRLF1 CRNN CROCC CROCC2 CRYAB CRYM CSF2RA CSGALNACT1 CSMD1 CSPG4 CSPP1 CSRNP3 CSTPP1 CTSB CTSC CTSF CTSO CTSS CTTNBP2 CTXN1 CX3CL1 CXCL1 CXCL13 CXCL14 CXXC4 CYBRD1 CYP24A1 CYP26A1 CYP27A1 CYP2A13 CYP2A6 CYP2B6 CYP2C18 CYP2F1 CYP2J2 CYP4B1 CYP4F12 CYP4X1 CYSLTR1 DACT2 DAPK1 DAPK2 DAPL1 DAW1 DCDC1 DCDC2 DCDC2B DCLK1 DDAH2 DDO DEGS2 DENND6B DEPP1 DEPTOR DERL3 DEUP1 DGAT2 DGLUCY DHX32 DHX40 DIXDC1 DLEC1 DLX4 DMD DMXL2 DNAAF1 DNAAF11 DNAAF3 DNAAF4 DNAAF6 DNAAF8 DNAH1 DNAH10 DNAH11 DNAH12 DNAH2 DNAH3 DNAH5 DNAH6 DNAH7 DNAH9 DNAI1 DNAI2 DNAI3 DNAI4 DNAI7 DNAJA4 DNAJB13 DNAL1 DNAL4 DNALI1 DNER DNM3 DOC2A DOCK8 DOK1 DPCD DPF1 DPP4 DPYD DRC1 DRC10 DRC11 DRC12 DRC2 DRC3 DRC5 DRC7 DRC8 DRC9 DSCAML1 DTHD1 DTNA DTX3 DUOX2 DUSP18 DUSP19 DYDC1 DYDC2 DYNC2H1 DYNLRB2 DYNLT2B DYNLT4 DYNLT5 DZANK1 DZIP1L DZIP3 EBF4 ECRG4 ECT2L EDA EDIL3 EDN2 EEPD1 EFCAB10 EFCAB11 EFCAB12 EFCAB6 EFCAB7 EFHB EFHC1 EFHC2 EFNA1 EFNB3 EGFL6 EID2B ELAPOR1 ELF3 ELF5 ELL3 ELN EML1 ENKD1 ENKUR ENO4 ENPP3 ENPP4 ENPP5 EPB41L4B EPHA4 EPHB1 EPHX1 EPHX2 EPPIN EPSTI1 ERBB3 ERBB4 ERG ERICH2 ERICH3 ERICH5 ERLN ERP27 ESRRG ETFBKMT ETV7 EVL EXPH5 EYA1 F8 FAABTP FABP6 FAIM2 FAM107A FAM13A FAM13C FAM149A FAM161A FAM161B FAM174B FAM178B FAM181A FAM184A FAM20A FAM20C FAM216B FAM221A FAM227A FAM228B FAM229B FAM3B FAM3D FAM47E FAM81A FAM81B FANK1 FAXDC2 FBLN5 FBP1 FBXL13 FBXO15 FBXO32 FBXO36 FBXO43 FBXW10 FBXW9 FCGBP FCGRT FER1L5 FEZF1 FGF1 FGF14 FGFR2 FGGY FHAD1 FHL1 FIBIN FILIP1 FLACC1 FLRT2 FLT1 FMN1 FMO3 FMO4 FN1 FN3K FNDC11 FOLR1 FOXA3 FOXJ1 FOXN1 FOXN3 FOXN4 FOXO4 FOXP2 FRAT1 FREM2 FRMPD2 FSD1L FSTL1 FUT6 FUZ FXYD1 FYB2 FZD4 FZD8 GABRB3 GABRE GABRP GADD45G GALM GAS1 GAS2L2 GAS7 GATM GBP1 GBP2 GBP4 GBP5 GCHFR GCNT3 GDPD1 GDPD5 GET1 GGT6 GGT7 GIPR GJB7 GKAP1 GLB1L GLDN GLI2 GLIPR1L2 GLIPR2 GLIS3 GMNC GNA14 GNE GNG4 GON7 GPC3 GPC4 GPM6B GPNMB GPR135 GPR137B GPR155 GPR160 GPR162 GPR20 GPR37 GPX7 GRAMD1C GRAMD2A GRIN3B GRM7 GSDMB GSDMD GSN GSTA1 GSTA2 GSTA3 GSTA4 GSTM4 GVQW3 GXYLT2 H1-2 H2AC8 H2BC21 H2BC4 HACD4 HAPLN3 HBB HDAC5 HDC HECW2 HENMT1 HES6 HHAT HHLA2 HILPDA HIPK1 HLA-B HLA-DMA HLA-DMB HLA-DOA HLA-DPA1 HLA-DPB1 HLA-DQA1 HLA-DQB1 HLA-DRA HLA-DRB1 HLA-DRB5 HLF HMGCS2 HMGN3 HMGN5 HNF1B HNF4G HNMT HOATZ HRK HS3ST6 HSD11B1L HSD11B2 HSF2 HSPB8 HUNK HYDIN ICA1L IDH2 IDNK IDO1 IFI27 IFI35 IFI44 IFI44L IFIH1 IFITM1 IFT122 IFT140 IFT172 IFT22 IFT27 IFT38 IFT46 IFT54 IFT56 IFT57 IFT70A IFT70B IFT74 IFT80 IFT81 IFT88 IFTAP IGF1 IGFBP3 IGFBP5 IGSF10 IK IL16 IL1R1 IL36G IL5RA IL7 IMPA2 IMPG2 INHBB INSR INTU IP6K3 IQCE IQCH IQCK IQGAP2 IQSEC1 IQUB IRAG2 IRAK1BP1 IRF2 IRX3 ISLR ITGAL IYD JHY JPH3 KANK4 KANSL1L KATNAL1 KATNAL2 KATNB1 KATNIP KBTBD4 KCNB1 KCND3 KCNE1 KCNE3 KCNH3 KCNJ15 KCNRG KCNS3 KIAA0319 KIAA1549 KIAA2012 KIF19 KIF21A KIF24 KIF27 KIF6 KIF9 KIFAP3 KIT KLHDC9 KLHL24 KLHL32 KLHL41 KLHL6 KLLN KLRF1 KMO KNDC1 KPNA7 KRT16 KRT4 KRT6C KRT78 LAYN LBH LCA5 LCA5L LDLRAD1 LDLRAD4 LEF1 LEKR1 LGALS3 LGI1 LIAT1 LIFR LKAAEAR1 LMNTD1 LMO2 LMO4 LNX1 LOC102723475 LONRF2 LOX LOXL4 LPAR6 LRGUK LRP2BP LRRC10B LRRC18 LRRC23 LRRC26 LRRC27 LRRC34 LRRC36 LRRC43 LRRC45 LRRC46 LRRC49 LRRC51 LRRC56 LRRC71 LRRC73 LRRC74B LRRCC1 LRRIQ1 LRRIQ3 LRRN1 LRWD1 LTK LXN LY6G5C LY6H LY75 LYNX1 LYPD2 LYPD6B LYRM9 LYZ LZTFL1 LZTS1 M1AP MACROD2 MAF MAFB MAGI1 MAGI3 MAGIX MAK MAL MAN1C1 MAP10 MAP1A MAP1LC3A MAP2K6 MAP3K19 MAP6 MAP9 MAPK10 MAPK15 MAPK8IP1 MAPRE3 MARCHF10 MAT1A MATCAP2 MB MBLAC1 MCF2L MCF2L2 MDFIC MDH1B MED25 MEIG1 MEOX1 MESP1 MEX3A MFSD6L MGAM MGAT3 MGLL MIA MINDY4 MISP3 MKS1 MKX MLF1 MMEL1 MMP10 MMP13 MMP2 MMP3 MMP7 MNS1 MORN1 MORN2 MORN3 MORN5 MOSPD3 MPDZ MPP7 MPPED2 MRAP2 MRC2 MRLN MRNIP MROH9 MS4A8 MSLN MSMB MSRB3 MT3 MUC1 MUC12 MUC13 MUC15 MUC16 MUC20 MUC21 MUC4 MUC5AC MUC5B MUCL1 MX1 MX2 MXRA5 MYB MYCBPAP MYCL MYEF2 MYH14 MYL11 MYLIP MYLK3 MYO1F MYOM1 N4BP2L1 NAALADL2 NAT1 NATD1 NAV1 NBEA NCALD NDP NDRG2 NEBL NEDD9 NEIL1 NEK10 NEK11 NEK5 NEURL1B NEURL3 NFAM1 NFASC NFATC1 NFATC2 NHLRC4 NINJ2 NKX3-1 NLGN4X NME5 NME7 NME9 NNMT NOD2 NOS1AP NOS2 NOTCH4 NOX1 NPHP1 NPTXR NR2F1 NR3C2 NRCAM NRG4 NRXN3 NSUN7 NTN1 NWD1 OCEL1 ODAD1 ODAD2 ODAD3 ODAD4 ODAPH ODF2L OLFM4 OMG OSCP1 P2RX7 P4HTM PACRG PAIP2B PALM PALMD PAMR1 PARD3B PARP8 PASK PATL2 PAX3 PBLD PBX4 PBXIP1 PCDH19 PCDHB1 PCDHB13 PCDHB14 PCDHB16 PCDHB2 PCM1 PCP4L1 PCSK4 PCYT1B PDE1A PDE5A PDE6A PDE6B PDE7B PDE8B PDK2 PDK4 PDPN PDZK1IP1 PF4V1 PFN4 PGBDF PGCKA1 PGLYRP4 PGM2L1 PHOSPHO2 PHTF1 PI3 PID1 PIERCE1 PIEZO2 PIGR PIH1D2 PIK3IP1 PIK3R3 PINLYP PIP PKIB PKIG PLA1A PLA2G10 PLA2G4A PLAAT2 PLAAT3 PLAC8 PLBD1 PLCB1 PLCB2 PLCB4 PLCH1 PLEKHB1 PLEKHG7 PLEKHS1 PLPPR3 PLSCR2 PLSCR4 PLXDC1 PLXDC2 PLXND1 PNLDC1 PNMA1 PNPLA7 PODNL1 POF1B PON3 POU2AF1 POU2AF2 POU2AF3 PPIL6 PPM1H PPM1L PPOX PPP1R16B PPP1R1B PPP1R36 PPP1R3B PPP1R3E PPP1R42 PPP1R9A PPP2R2B PRDM1 PREX1 PRKAR2B PRKCB PRKG1 PROC PROCA1 PROM1 PROS1 PRR15 PRR15L PRR18 PRR29 PRR5L PRRT2 PRRT3 PRRX2 PRSS12 PRSS36 PRUNE2 PSCA PSD PSENEN PTGFR PTN PTPRD PTPRN2 PTPRQ PTPRT PTPRZ1 PZP RAB11FIP4 RAB17 RAB36 RAB6B RABGAP1L RABL2A RABL2B RADX RALGAPA2 RALGPS1 RAMP1 RARRES1 RARRES2 RASA3 RASGEF1B RASGRP1 RASSF2 RASSF4 RBKS RBM20 RBM24 RBM43 RBMS3 RCBTB2 RDH10 REEP1 REPIN1 REPS2 RERG RET RETREG1 REXO5 RFLNB RFX2 RFX3 RGL1 RGS22 RGS7BP RHEBL1 RHOH RHOU RIBC1 RIBC2 RIIAD1 RIMS1 RIPOR2 RNASE1 RNASE4 RND2 RNF128 RNF130 RNF152 RNF183 RNF32 RNFT2 ROPN1B ROPN1L RORA RORC RP1 RPGR RPGRIP1L RPRM RPS6KA5 RRAD RRAGD RSPH1 RSPH10B RSPH14 RSPH4A RSPH9 RTL5 RTN4RL1 RTP4 RUNDC3B S100A7 S100A8 SAA1 SAA2 SAA4 SACK1E SAMD15 SAMHD1 SANBR SARM1 SAXO2 SAXO4 SAXO6 SBK1 SBSN SCAMP5 SCARF2 SCCPDH SCD5 SCG3 SCGB1A1 SCGB2A1 SCGB3A1 SCIN SCN1B SCNN1B SDK1 SDR16C5 SEC14L3 SEC14L5 SECTM1 SELENBP1 SELENOP SEMA3E SEMA5A SEMA6C SERPINA1 SERPINB10 SERPINB11 SERPINB3 SERPINB4 SERPINI2 SGK1 SGPP2 SH3BGRL SH3BGRL2 SH3GL3 SHISA8 SIDT1 SIX1 SIX4 SLC13A2 SLC13A3 SLC15A2 SLC16A12 SLC16A7 SLC22A23 SLC22A4 SLC23A1 SLC25A14 SLC26A2 SLC26A7 SLC27A2 SLC28A2 SLC28A3 SLC2A12 SLC2A13 SLC34A2 SLC38A8 SLC40A1 SLC43A2 SLC44A4 SLC46A3 SLC4A4 SLC4A5 SLC4A8 SLC51A SLC52A1 SLC5A1 SLC5A8 SLC60A1 SLC6A20 SLC6A6 SLC7A2 SLC7A7 SLC9A2 SLC9A4 SLC9A9 SLC9C2 SLCO2A1 SLCO3A1 SLCO4C1 SLFN13 SLPI SLURP1 SMCO4 SMIM14 SMIM22 SMIM5 SMKR1 SMPD2 SMPD3 SNED1 SNTN SNX29 SOBP SORBS2 SORL1 SORT1 SOWAHA SOX2 SOX5 SP140 SPA17 SPACA9 SPAG1 SPAG16 SPAG17 SPAG6 SPAG8 SPARC SPATA13 SPATA17 SPATA18 SPATA33 SPATA4 SPATA6 SPATA6L SPATA7 SPEF1 SPEF2 SPINK5 SPIRE2 SPMIP6 SPNS2 SPOCK1 SPON2 SPRR2F SRCIN1 SRD5A2 SSBP2 SSBP3 ST3GAL6 ST6GAL1 ST8SIA1 ST8SIA4 STAG3 STARD9 STAT5A STEAP4 STK33 STK36 STMND1 STOML3 STOX1 STRA6 STX2 STXBP4 SULT1B1 SULT1E1 SUSD4 SVOPL SYCP2 SYNE1 SYNE2 SYNGAP1 SYNGR1 SYNM SYNPO2 SYT17 SYTL3 SYTL4 SYTL5 TAGLN TC2N TCEANC2 TCF4 TCF7 TCHH TCN2 TCP11L2 TCTN1 TCTN2 TDRD7 TEKT1 TEKT2 TEKT3 TEKT4 TENM2 TEX26 TEX9 TFF3 TGFB3 TGM2 TGM3 THNSL2 THRA TIGD3 TIGD4 TIMP4 TIPE1 TIPE3 TJP3 TLE2 TLL1 TLR1 TLR2 TLR5 TMC5 TMCC2 TMCO5A TMEM116 TMEM121 TMEM150C TMEM178A TMEM178B TMEM190 TMEM200C TMEM212 TMEM213 TMEM229B TMEM231 TMEM232 TMEM238L TMEM254 TMEM270 TMEM35A TMEM37 TMEM45A TMEM67 TMEM86A TMEM98 TMPRSS11A TMPRSS11B TMPRSS3 TMPRSS7 TMT1A TMTC1 TNFRSF18 TNFRSF19 TNFSF10 TNNC2 TNNI3 TNNT3 TNS1 TOGARAM1 TOGARAM2 TOM1 TOX3 TP53AIP1 TP53INP1 TP73 TPPP TPPP3 TRANK1 TRIM3 TRIM55 TRIM68 TRMT9B TSGA10 TSHZ2 TSNAXIP1 TSPAN19 TSPAN2 TSPAN6 TSPAN8 TSPOAP1 TSPYL4 TTC12 TTC16 TTC21A TTC21B TTC23L TTC29 TTLL1 TTLL10 TTLL5 TTLL6 TTLL7 TTLL9 TUB TUBA1A TUBA4B TXLNB TXNIP UAP1L1 UBA7 UBD UBE2L6 UBL3 UBXN10 UBXN11 UCN3 UCP2 UCP3 UFC1 UGT2A1 ULK4 USH1C USP11 USP13 USP2 USP51 VANGL2 VAV3 VCAN VEPH1 VIM VIPR1 VMAC VMO1 VNN1 VNN2 VSIG2 VSIG8 VSTM2L VTCN1 VWA3A VWA3B VWA5A WDPCP WDR19 WDR31 WDR38 WDR49 WDR54 WDR90 WDR93 WDR97 WFDC2 WFDC5 WFDC6 WHRN WIPF3 WNK2 WNT2B WNT5B WRAP53 XAF1 XK XKRX YPEL1 YPEL2 ZBBX ZBTB16 ZBTB44 ZBTB7C ZC2HC1A ZC2HC1C ZCWPW1 ZDHHC1 ZDHHC11B ZFAND4 ZFHX2 ZFP14 ZFP3 ZFYVE28 ZG16B ZMAT1 ZMYND10 ZMYND12 ZNF107 ZNF19 ZNF273 ZNF32 ZNF345 ZNF365 ZNF396 ZNF439 ZNF440 ZNF474 ZNF487 ZNF497 ZNF552 ZNF563 ZNF599 ZNF608 ZNF688 ZNF69 ZNF814 ZNF853 ZSCAN1 ZSWIM5

Column: 18_2026_6408_MOESM1_ESM.xlsx-DEGS_DIFFERENTIATED-NATIVE-DOWNREGULATED_IN_DIFFERENTIATED
Genes (922): AADAT AAK1 AARSD1 AASS ABCA13 ABCA3 ABCA6 ABCB1 ABCC3 ABCC4 ABCD1 ACAP2 ACE ACOT11 ACSF3 ACSS3 ACVRL1 ADAM20 ADAM28 ADAMTS9 ADARB2 ADCY2 ADCY4 ADCY6 ADH1C ADHFE1 AFG2A AGAP6 AGAP9 AGFG2 AGO3 AHCYL2 AHI1 AIF1 AIM2 AKAP13 AKAP17A AKAP7 AKAP8 AKAP8L ALOX5AP ANK3 ANKDD1A ANKHD1 ANKRD18A ANKRD36 ANKRD36B ANKRD36C ANKRD44 ANO4 ANPEP AP2A1 APBB1IP APOBR AR ARFGEF3 ARGLU1 ARHGAP20 ARHGAP24 ARHGAP25 ARHGAP26 ARHGAP30 ARHGAP9 ARHGEF1 ARHGEF10 ARHGEF11 ARHGEF12 ARHGEF38 ARHGEF6 ARID2 ARID5A ARL17B ARSG ASXL3 ATAD3C ATAD5 ATF6B ATM ATP11C ATP13A5 ATP2A1 ATP2A3 ATP2B1 ATP7B ATP8A1 ATXN2L ATXN7 AUTS2 AVIL AXIN2 B4GALNT3 B4GALT6 BATF2 BAZ2A BAZ2B BBS1 BCL2L15 BCO2 BEND7 BEX5 BICDL2 BLTP1 BMP3 BNC2 BOD1L1 BPIFA2 BSND BTAF1 BTN2A1 BTN2A2 BTN3A1 BTN3A2 BUD23 C14orf39 C15orf40 C16orf89 C1QA C1QB C1orf35 C2CD4B C5AR2 C5orf63 C6orf163 CA10 CA12 CA8 CACHD1 CACNA1A CACNA1D CACNB1 CACNB4 CAMK2G CAPN8 CARD14 CBFA2T2 CC2D1A CCBE1 CCDC134 CCDC136 CCDC142 CCDC15 CCDC175 CCDC93 CCK CCL3L3 CCL4 CCL4L2 CCL5 CCR1 CCR6 CCSER1 CD101 CD177 CD200R1 CD37 CD3D CD3E CD3G CD52 CDC42EP2 CDK11A CEACAM5 CENATAC CENPC CENPT CEP164 CEP85L CES1 CHD6 CHDH CHRM3 CHRNA7 CHST10 CIITA CILK1 CLEC2D CLSTN3 CMPK2 CMYA5 CNKSR3 CNNM1 CNTLN COL6A1 COL6A6 CPLANE1 CPNE7 CPVL CRACD CREB3L1 CREBBP CSAD CSF2RA CSF3 CSF3R CSMD1 CTTNBP2 CUBN CWF19L2 CXCL10 CXCL11 CXCL9 CXCR2 CYBB CYFIP2 CYP20A1 CYP2A13 CYP2A6 CYP2B6 CYP3A5 CYP46A1 CYP4F3 CYTH4 DAB2 DAPK2 DDHD1 DDIT4L DDR2 DDX11 DDX39B DDX60 DDX60L DENND2C DET1 DGKD DGKE DHX36 DHX57 DIP2C DISC1 DLG2 DLGAP1 DMBT1 DMTF1 DMXL1 DNAH11 DNAH14 DNAJC24 DNHD1 DNM1 DOCK10 DOCK2 DOCK4 DOP1A DPH6 DPYS DUOX2 DUOXA2 DYNC1I1 DYNC2I1 DZIP1L E2F8 EDA EDRF1 EGFL8 EIF4A2 ELAPOR1 ELAPOR2 EML6 ENOSF1 ENTPD1 EPDR1 EPG5 EPS8L3 EPSTI1 ERBB3 ERC1 ERC2 ERICH1 ERN2 ETV1 ETV6 EVC EVI2B EXOG EYA1 EZH2 FAM107A FAM124A FAM135A FAM171A1 FAM184A FAM209A FAM221A FAM228A FAM76B FAR2 FCER1G FDCSP FER1L5 FER1L6 FERMT2 FERMT3 FGF17 FGF18 FGF9 FGFR1 FGL2 FKBP11 FKBP14 FMNL1 FMO2 FMO5 FN3K FNBP4 FOLH1 FOXG1 FOXP2 FPR1 FREM2 FSIP2 FYB2 GABBR1 GALNT13 GALNT17 GALNT6 GARIN1A GARNL3 GATAD1 GBP4 GBP5 GGT6 GHRL GIT2 GK5 GLCCI1 GLDN GMFG GNLY GOLGA8A GOLGA8B GOLGA8N GON4L GPAT3 GPR155 GPR65 GPRIN3 GPS2 GRAMD1B GRAP2 GRIK2 GSAP GSDMB GSTM2 GTF2IRD2 GTF2IRD2B GVQW3 GYPC H6PD HBA1 HBA2 HBB HCST HDHD3 HECTD4 HELB HERC1 HERC2 HERC3 HERC5 HERC6 HERPUD2 HIF3A HIVEP1 HLA-A HLA-B HLA-DPA1 HLA-DPB1 HLA-DQA1 HLA-E HLA-F HLA-G HLF HMCN2 HPS4 HPX HSD11B2 HSD17B13 HSD17B3 HSD17B7 HUNK HYKK HYPK ICA1 IFI30 IFI44L IFIT3 IGF1 IGSF6 IKZF3 IL10RA IL18BP IL19 IL1R2 ING5 INO80 INO80D INTS3 IQCN IQGAP2 IRF1 IRF9 ISLR ITFG2 ITGA1 ITGAX ITGB7 ITM2A ITPR1 ITPR2 ITPRID2 JAKMIP3 JAM3 JAML KANSL1 KCNE1 KCNE4 KCNJ14 KCNK2 KCNMB3 KDELR3 KHDC4 KIF13B KIF21B KIT KLF2 KLF9 KLHDC1 KLHDC8A KLHL3 KLRD1 KMT2A KMT2B KMT2C KMT2D KNOP1 L3MBTL4 LAIR1 LAPTM5 LASP1NB LCP1 LCP2 LDB1 LGR6 LIMCH1 LPCAT4 LPIN2 LPP LRRC17 LRRC2 LRRC39 LRRC69 LRRK2 LSAMP LST1 LTF LYPD6B MACROD2 MAN1A1 MAN2C1 MAP3K14 MARCHF1 MBTD1 MCM8 MCOLN2 MCTP2 MDM4 MDN1 MED12L MEF2C MEMO1 MFNG MIA3 MICAL1 MICU3 MINDY2 MLKL MLLT6 MMS22L MNDA MPV17L MRTFB MSH5 MT1F MT3 MTARC1 MTBP MTF2 MTR MUC16 MUC20 MUC4 MUC5AC MX1 MX2 MYCBP2 MYO1F MYO6 MYO9B MYOT MYSM1 N4BP2 N4BP2L1 N4BP2L2 NAA16 NAPEPLD NBEAL1 NBPF10 NBPF14 NBPF19 NCKAP1L NECAB1 NEK5 NEK8 NELL2 NEXMIF NF1 NFAT5 NFATC2IP NFIB NFIX NFXL1 NHLRC3 NKTR NLRC5 NME2 NMT2 NOS1AP NOS2 NOTCH2NLA NPHP3 NPIPB15 NR1D1 NR4A1 NSUN6 NTS NUP214 OGFRL1 OPHN1 OTUD6B OTULINL OVGP1 OXTR P2RX4 P2RY13 P3H3 PALD1 PANX2 PARD3B PARM1 PARP14 PARP9 PATJ PATL2 PAX6 PAX7 PAXBP1 PCDH17 PCDH9 PCLO PCNX2 PCSK7 PDE10A PDE4A PDE7A PDE8A PDE8B PDXDC1 PER2 PER3 PHACTR1 PHACTR4 PHEX PHF20L1 PHKA2 PHYKPL PIAS2 PIGM PKD1L3 PKIB PLA2R1 PLCB1 PLCB4 PLEK PLEKHA5 PLEKHD1 PLEKHH1 PLEKHH2 PLEKHH3 PLIN5 PLPP3 PLSCR4 PLXNA2 PMFBP1 PNISR PNPT1 POLL POLR3E POP1 POSTN POU2F1 POU5F2 PPARA PPFIA1 PPIP5K2 PPM1K PPP1R1A PRKAA2 PRKAR2B PRORP PROSER3 PRR4 PRRX1 PSMA6 PSMB9 PTN PTPN13 PTPN22 PTPRC PTPRM PXK RAB3B RAB3GAP2 RAD51D RAD52 RAD9A RALGAPA1 RANBP17 RAPGEF6 RBM25 RBM28 RBM5 RBM6 RC3H1 RCBTB2 RCOR3 RDH5 RESF1 REV1 RGS1 RGS7BP RIC3 RICTOR RIF1 RIMKLA RIPOR3 RNASEH2B RNASEK RNF103-CHMP3 RNF150 RNF180 RNF207 RNF213 RNF24 RNF43 RNPC3 RORB RP1 RPRML RPS6KL1 RRBP1 RSAD2 RSBN1L RSKR RUFY3 RUFY4 RYR2 S100A4 SALL4 SAMD9L SAMSN1 SCAF8 SCAPER SCGB2B2 SCIN SDK1 SEC14L3 SEC24D SECISBP2 SELL SEMA3B SENP6 SENP7 SERPING1 SFMBT2 SFSWAP SFXN2 SGK1 SGSM1 SH3BP2 SHPRH SHTN1 SIGLEC10 SIRAL2 SIX3 SLA SLC10A5 SLC11A1 SLC16A10 SLC16A11 SLC17A9 SLC22A1 SLC22A17 SLC23A2 SLC25A27 SLC25A36 SLC25A45 SLC26A4 SLC26A5 SLC28A3 SLC29A2 SLC2A13 SLC2A3 SLC31A1 SLC35E3 SLC4A4 SLC4A5 SLC4A8 SLC51A SLC5A12 SLC5A8 SLC60A2 SLC8A1 SLCO1B3 SLIT2 SLX4 SMCHD1 SMG1 SMN1 SMPD3 SNCAIP SNX30 SORBS1 SOX5 SP100 SP140 SP140L SPARCL1 SPATA6L SPESP1 SPG11 SPN SPPL2A SRGAP1 SRGAP3 SRGN SRSF4 ST8SIA4 STAC3 STAG1 STAT1 STATH STC1 STK31 STXBP6 SUGP2 SULF1 SULT1A2 SULT1E1 SUSD3 SV2A SWT1 SYCP2 SYNE2 SYNJ1 SYTL2 SZT2 TACC1 TAMALIN TARBP1 TAS2R13 TAS2R30 TAS2R4 TBC1D32 TBC1D8 TCEA3 TDRD1 TEC TECPR1 TEP1 TF TFAP2B TFCP2L1 TFF1 TFF3 THOC1 THOC2 THSD7A THUMPD2 TLCD4 TMC1 TMEM106A TMEM108 TMEM150C TMEM161B TMEM198 TMEM213 TMEM44 TMEM63A TNFAIP2 TNFRSF1B TNFSF10 TNFSF13B TNRC18 TNRC6A TNRC6B TNRC6C TNS1 TOX3 TRAF5 TRAT1 TRERF1 TRIM31 TRIM38 TRIM52 TRIM56 TRIM65 TRMT10B TRMT11 TRPM6 TSEN2 TSHZ2 TSPAN8 TSPYL2 TTC6 TTF2 TTLL3 TTN TVP23C TYROBP TYW5 U2AF1 UBE3D UBIAD1 UBN2 UBR3 UBR5 UCN3 UGGT2 UGT1A1 UGT8 UPF2 UPF3B UQCRHL USH1C USP18 USP25 USP36 USP42 USPL1 UTP20 UVSSA VIPR1 VSIG10 VWA2 VWDE WAS WBP2NL WBP4 WHRN WIPF1 WNT3A WWOX XAF1 XDH XNDC1N XPC XRN1 ZBTB20 ZBTB37 ZC3H12D ZCCHC14 ZDHHC13 ZDHHC15 ZDHHC17 ZEB2 ZFC3H1 ZFHX3 ZGRF1 ZMAT1 ZNF141 ZNF160 ZNF169 ZNF200 ZNF207 ZNF224 ZNF236 ZNF248 ZNF26 ZNF276 ZNF280B ZNF280D ZNF292 ZNF326 ZNF410 ZNF44 ZNF445 ZNF483 ZNF500 ZNF502 ZNF519 ZNF526 ZNF551 ZNF559 ZNF587 ZNF594 ZNF618 ZNF620 ZNF621 ZNF662 ZNF682 ZNF69 ZNF714 ZNF726 ZNF763 ZNF773 ZNF782 ZNF793 ZNF841 ZNF860 ZNF891 ZSCAN30 ZZEF1

Column: 18_2026_6408_MOESM1_ESM.xlsx-DEGS_DIFFERENTIATED-NATIVE-UPREGULATED_IN_DIFFERENTIATED
Genes (631): ABCA12 ABCG2 ABRACL ACAA2 ACAP1 ACKR3 ACTG1 ACTN1 ACTR1B ADA ADAMTS1 ADAMTS15 ADAMTSL5 ADGRF4 ADM AGPAT4 AHCY AHNAK2 AJUBA AK4 AKR1B10 AKR7A2 ALDH1A3 ALDH4A1 ALOX15B ALOXE3 AMIGO2 AMOTL1 ANGPTL4 ANKH ANKRD1 ANKRD37 ANXA10 ANXA2 ANXA9 ARHGAP40 ARPC3 ARRDC2 ARRDC3 ARSI ARTN ASPG ATOH8 ATP5MC2 ATP5MG ATP5MK ATP6V1B2 ATP8B3 BAALC BAIAP3 BCAR3 BDH1 BEX3 BID BLOC1S2 BMP2 BNC1 BPGM BRK1 BTG2 BTG3 C6 C8orf89 CACNG4 CALD1 CALM2 CALM3 CAMK2N1 CAPN13 CAPNS2 CAPSL CAV1 CAVIN1 CAVIN3 CBY1 CCDC3 CCDC74A CCL20 CCN1 CCNA1 CCNB1 CCNB2 CCND1 CCND2 CD109 CD9 CDCA4 CDH2 CDH3 CDIP1 CDKN1A CDKN2A CDKN2B CDKN2D CDR2L CENPM CENPW CEP20 CETN2 CFAP144 CFAP161 CFAP20 CFAP206 CFAP276 CFAP300 CFAP52 CFAP77 CHD9NB CHMP5 CHP2 CHST11 CHST7 CIMIP1 CIMIP2B CITED2 CKB CKS1B CLCA2 CLDN10 CLIC3 CLIC4 CLMB CLMP CMTM3 CNIH2 COL16A1 COL17A1 COMMD6 COMMD8 COMT COPS9 COTL1 COX17 COX6C CPLANE2 CRABP2 CRCT1 CREG2 CRIP1 CRLF1 CRNN CRYAB CRYBG2 CST6 CSTA CSTB CTF1 CTSV CTXN1 CXCL1 CXCL14 CXCL5 CXCL8 CYGB CYP24A1 CYP26A1 DBI DCBLD2 DDIT4 DDT DEFB1 DEPDC1 DEPP1 DGAT2 DKK3 DLK2 DNAAF6 DNAL4 DNPH1 DPCD DPF1 DRC10 DSC2 DSC3 DSG3 DTNA DTX3 DUSP7 DUSP9 DYDC2 DYNLL1 DYNLT1 DYNLT2B EDA2R EDN1 EDN2 EEF1A1 EEF1AKMT1 EEF1B2 EEF1E1 EFNA1 EFNB1 EGFL6 EHD2 EID2 ELFN2 ELOVL6 EPHA2 EPHX3 EPPK1 EREG ERICH2 ERRFI1 FADS1 FADS2 FAH FAM110C FAM171B FAM47E FAM89B FBLN2 FBXO15 FDFT1 FDXR FEZ1 FGFBP1 FHOD3 FIBCD1 FIBIN FIGN FLNA FLRT2 FN1 FOSL1 FOXD1 FOXD2 FOXE1 FOXJ1 FSCN1 FST FUZ GADD45B GALNT18 GAS6 GASK1B GCNT3 GGCT GJA1 GJB2 GJB6 GM2A GON7 GPNMB GPR137B GPR15LG GPR39 GRAMD2A GRPEL2 GSDME H1-2 H2AC6 H2AZ1 H2BC11 H2BC18 H2BC4 H2BC5 H3C10 HACD1 HAS3 HCCS HES5 HES6 HIGD1A HILPDA HINT1 HMGA2 HMGCS1 HNF1B HOPX HPS6 HRK HS6ST2 HSD17B1 HSDL2 HSPE1 HTRA1 ICAM5 ID1 ID3 IDNK IER3 IER5 IFI27L2 IFNGR2 IFT25 IFT43 IFTAP IGF2BP3 IGFBP3 IGFBP6 IGFBP7 IL1A IL1RN IL20RB IL31RA IL36G INHBA IPMK IRS1 ITGB4 ITGB6 IVL JAG2 JPT1 JPT2 JUN JUNB KATNB1 KCNJ5 KCTD10 KCTD17 KGD4 KIF9 KLC3 KLF7 KLHL13 KLK10 KLK12 KMO KRT13 KRT14 KRT16 KRT17 KRT23 KRT4 KRT5 KRT6A KRT6B KRT6C KRT80 LAMC2 LCE1C LDHB LDLRAD3 LGALS1 LGALS7B LGMN LIPG LMTK3 LOC730098 LRRC42 LRRC46 LRRC51 LRRC8A LUZP2 MAB21L3 MAL MAP2 MARVELD1 MAZ MB21D2 METRN MFGE8 MGST3 MIF MMP13 MMP2 MMP28 MMP7 MN1 MORN2 MORN5 MRC2 MRFAP1 MRLN MROH9 MRPL13 MRPL18 MRPL34 MRPL45 MRPL49 MSMO1 MT2A MTHFS MYC MYEOV MYLK NANOS1 NAP1L5 NBDY NDRG1 NDST2 NDUFAF8 NDUFB3 NETO2 NGEF NINJ2 NNMT NOP10 NPDC1 NPM3 NPR3 NR2F1 NRARP NSG1 NTAN1 NUDT11 NUDT5 NUTF2 NXN ODC1 OLFML2A OPN3 OSR2 OST4 P3H2 PAPLN PAPPA PARD6G PCDHA12 PCSK9 PDE6A PDGFB PDPN PEX7 PFKFB3 PGBD5 PGF PGLYRP4 PGM2 PHLDA1 PHLDA2 PHLDA3 PHYHIP PI4K2A PKIA PKP1 PLAU PLIN2 PLK2 PLP2 PLS3 PMEPA1 PNMA1 PNP PON2 PPIL1 PPP1R14C PPP1R3B PPP2R2C PRAG1 PRDX3 PRR29 PRR7 PRSS3 PSAT1 PSCA PSPH PTAFR PTCHD4 PTHLH PTP4A1 PTPRQ PWP2 PXDN RAB38 RAB7B RAC2 RAET1E RAMP1 RAN RANGRF RAP2B RASSF3 RBM38 RCC2 RGS10 RGS20 RHCG RHOD RHOV RIIAD1 RIPK4 RIPOR2 RNF144B ROPN1L RPL10A RPL15 RPL17 RPL22L1 RPL27 RPL31 RPL35A RPL36A RPL37A RPL4 RPL7 RPL7A RPL9 RPS12 RPS15A RPS19 RPS2 RPS21 RPS24 RPS27A RPS29 RPS3A RPS7 RPS8 RRAGA RRAS RSPH1 RUVBL1 S100A10 S100A12 S100A2 S100A3 S100A7 S100A8 S100A9 S1PR3 SAA2 SACK1A SACK1D SBSN SCD SCGB1A1 SDHC SDK2 SEC61G SELENOT SELENOW SERPINB2 SERPINB3 SERPINB4 SERPINB5 SERPINB7 SERPINE1 SFN SH3BP1 SH3GL3 SKA2 SKAP2 SLC16A1 SLC2A1 SLC38A5 SLC39A2 SLC7A5 SNAI2 SNRPG SORCS2 SPACA9 SPAG7 SPARC SPINK5 SPMIP8 SPON2 SPRR1A SPRR1B SPRR2D SPRR3 SRD5A1 SRF SRP9 SRSF1 STARD4 STMN1 STOM STRA6 SUGCT TAGLN3 TBC1D2 TDRP TEAD2 TEKT1 TENM2 TGFB1I1 TGFB2 TGFBI TGM1 TGM5 THBS1 THSD1 TINAGL1 TMC7 TMEM132A TMEM158 TMEM212 TMEM230 TMEM42 TMEM45A TMEM79 TMPRSS11B TMSB10 TMSB4X TNFAIP1 TNFRSF10B TNFRSF12A TNFSF9 TOMM7 TOX2 TP53AIP1 TP63 TPD52L2 TPPP3 TPT1 TREM2 TRIAP1 TRIM55 TRMT112 TSLP TUBA1A TUBB3 TUBB6 TUSC3 UBE2E1 UBFD1 UBXN10 UCHL1 UCKL1 ULBP2 UPK1B UQCRB UQCRFS1 UQCRQ USH1G VSTM2L WASF1 WDR77 WFDC5 WNT10A WNT4 WNT9A XG YWHAQ ZBED2 ZDHHC7 ZMYND12 ZNF229 ZNF285

Column: 18_2026_6408_MOESM1_ESM.xlsx-DEGS_DIFFERENTIATED-NATIVE-Unnamed_10
Genes (627): ABCA12 ABCG2 ABRACL ACAA2 ACAP1 ACKR3 ACTG1 ACTN1 ACTR1B ADA ADAMTS1 ADAMTS15 ADAMTSL5 ADGRF4 ADM AGPAT4 AHCY AHNAK2 AJUBA AK4 AKR1B10 AKR7A2 ALDH1A3 ALDH4A1 ALOX15B ALOXE3 AMIGO2 AMOTL1 ANGPTL4 ANKH ANKRD1 ANKRD37 ANXA10 ANXA2 ANXA9 ARHGAP40 ARPC3 ARRDC2 ARRDC3 ARSI ARTN ASPG ATOH8 ATP5MC2 ATP5MG ATP5MK ATP6V1B2 ATP8B3 BAALC BAIAP3 BCAR3 BDH1 BEX3 BID BLOC1S2 BMP2 BNC1 BPGM BRK1 BTG2 BTG3 C6 C8orf89 CACNG4 CALD1 CALM2 CALM3 CAMK2N1 CAPN13 CAPNS2 CAPSL CAV1 CAVIN1 CAVIN3 CBY1 CCDC3 CCDC74A CCL20 CCN1 CCNA1 CCNB1 CCNB2 CCND1 CCND2 CD109 CD9 CDCA4 CDH2 CDH3 CDIP1 CDKN1A CDKN2A CDKN2B CDKN2D CDR2L CENPM CENPW CEP20 CETN2 CFAP144 CFAP161 CFAP20 CFAP206 CFAP276 CFAP300 CFAP52 CFAP77 CHMP5 CHP2 CHST11 CHST7 CIMIP1 CIMIP2B CITED2 CKB CKS1B CLCA2 CLDN10 CLIC3 CLIC4 CLMB CLMP CMTM3 CNIH2 COL16A1 COL17A1 COMMD6 COMMD8 COMT COPS9 COTL1 COX17 COX6C CPLANE2 CRABP2 CRCT1 CREG2 CRIP1 CRLF1 CRNN CRYAB CRYBG2 CST6 CSTA CSTB CTF1 CTSV CTXN1 CXCL1 CXCL14 CXCL5 CXCL8 CYGB CYP24A1 CYP26A1 DBI DCBLD2 DDIT4 DDT DEFB1 DEPDC1 DEPP1 DGAT2 DKK3 DLK2 DNAAF6 DNAL4 DNPH1 DPCD DPF1 DRC10 DSC2 DSC3 DSG3 DTNA DTX3 DUSP7 DUSP9 DYDC2 DYNLL1 DYNLT1 DYNLT2B EDA2R EDN1 EDN2 EEF1A1 EEF1AKMT1 EEF1B2 EEF1E1 EFNA1 EFNB1 EGFL6 EHD2 EID2 ELFN2 ELOVL6 EPHA2 EPHX3 EPPK1 EREG ERICH2 ERRFI1 FADS1 FADS2 FAH FAM110C FAM171B FAM47E FAM89B FBLN2 FBXO15 FDFT1 FDXR FEZ1 FGFBP1 FHOD3 FIBCD1 FIBIN FIGN FLNA FLRT2 FN1 FOSL1 FOXD1 FOXD2 FOXE1 FOXJ1 FSCN1 FST FUZ GADD45B GALNT18 GAS6 GASK1B GCNT3 GGCT GJA1 GJB2 GJB6 GM2A GON7 GPNMB GPR137B GPR15LG GPR39 GRAMD2A GRPEL2 GSDME H1-2 H2AC6 H2AZ1 H2BC11 H2BC18 H2BC5 H3C10 HACD1 HAS3 HCCS HES5 HES6 HIGD1A HILPDA HINT1 HMGA2 HMGCS1 HNF1B HOPX HPS6 HRK HS6ST2 HSD17B1 HSDL2 HSPE1 HTRA1 ICAM5 ID1 ID3 IDNK IER3 IER5 IFI27L2 IFNGR2 IFT25 IFT43 IFTAP IGF2BP3 IGFBP3 IGFBP6 IGFBP7 IL1A IL1RN IL20RB IL31RA IL36G INHBA IPMK IRS1 ITGB4 ITGB6 IVL JAG2 JPT1 JUN JUNB KATNB1 KCNJ5 KCTD10 KCTD17 KGD4 KIF9 KLC3 KLF7 KLHL13 KLK10 KLK12 KMO KRT13 KRT14 KRT16 KRT17 KRT23 KRT4 KRT5 KRT6A KRT6B KRT6C KRT80 LAMC2 LCE1C LDHB LDLRAD3 LGALS1 LGALS7B LGMN LIPG LMTK3 LOC730098 LRRC42 LRRC46 LRRC8A LRTOMT LUZP2 MAB21L3 MAL MAP2 MARVELD1 MAZ MB21D2 METRN MFGE8 MGST3 MIF MMP13 MMP2 MMP28 MMP7 MN1 MORN2 MORN5 MRC2 MRFAP1 MRLN MROH9 MRPL13 MRPL18 MRPL34 MRPL49 MSMO1 MT2A MTHFS MYC MYEOV MYLK NANOS1 NAP1L5 NBDY NDRG1 NDST2 NDUFAF8 NDUFB3 NETO2 NGEF NINJ2 NNMT NOP10 NPDC1 NPM3 NPR3 NR2F1 NRARP NSG1 NTAN1 NUDT11 NUDT5 NUTF2 NXN ODC1 OLFML2A OPN3 OSR2 OST4 P3H2 PAPLN PAPPA PARD6G PCDHA12 PCSK9 PDE6A PDGFB PDPN PEX7 PFKFB3 PGBD5 PGF PGLYRP4 PGM2 PHLDA1 PHLDA2 PHLDA3 PHYHIP PI4K2A PKIA PKP1 PLAU PLIN2 PLK2 PLP2 PLS3 PMEPA1 PNMA1 PNP PON2 PPIL1 PPP1R14C PPP1R3B PPP2R2C PRAG1 PRDX3 PRR29 PRR7 PRSS3 PSAT1 PSCA PSPH PTAFR PTCHD4 PTHLH PTP4A1 PTPRQ PWP2 PXDN RAB38 RAB7B RAC2 RAET1E RAMP1 RAN RANGRF RAP2B RASSF3 RBM38 RCC2 RGS10 RGS20 RHCG RHOD RHOV RIIAD1 RIPK4 RIPOR2 RNF144B ROPN1L RPL10A RPL15 RPL17 RPL22L1 RPL27 RPL31 RPL35A RPL36A RPL37A RPL4 RPL7 RPL7A RPL9 RPS12 RPS15A RPS19 RPS2 RPS21 RPS24 RPS27A RPS29 RPS3A RPS7 RPS8 RRAGA RRAS RSPH1 RUVBL1 S100A10 S100A12 S100A2 S100A3 S100A7 S100A8 S100A9 S1PR3 SAA2 SACK1A SACK1D SBSN SCD SCGB1A1 SDHC SDK2 SEC61G SELENOT SELENOW SERPINB2 SERPINB3 SERPINB4 SERPINB5 SERPINB7 SERPINE1 SFN SH3BP1 SH3GL3 SKA2 SKAP2 SLC16A1 SLC2A1 SLC38A5 SLC39A2 SLC7A5 SNAI2 SNRPG SORCS2 SPACA9 SPAG7 SPARC SPINK5 SPMIP8 SPON2 SPRR1A SPRR1B SPRR2D SPRR3 SRD5A1 SRF SRP9 SRSF1 STARD4 STMN1 STOM STRA6 SUGCT TAGLN3 TBC1D2 TDRP TEAD2 TEKT1 TENM2 TGFB1I1 TGFB2 TGFBI TGM1 TGM5 THBS1 THSD1 TINAGL1 TMC7 TMEM132A TMEM158 TMEM212 TMEM230 TMEM42 TMEM45A TMEM79 TMPRSS11B TMSB10 TMSB4X TNFAIP1 TNFRSF10B TNFRSF12A TNFSF9 TOMM7 TOX2 TP53AIP1 TP63 TPD52L2 TPPP3 TPT1 TREM2 TRIAP1 TRIM55 TRMT112 TSLP TUBA1A TUBB3 TUBB6 TUSC3 UBE2E1 UBFD1 UBXN10 UCHL1 UCKL1 ULBP2 UPK1B UQCRB UQCRFS1 UQCRQ USH1G VSTM2L WASF1 WDR77 WFDC5 WNT10A WNT4 WNT9A XG YWHAQ ZBED2 ZDHHC7 ZMYND12 ZNF229 ZNF285

Column: 18_2026_6408_MOESM2_ESM.xlsx-FBiPSCvshNECiPSC_UP-Geneid; 18_2026_6408_MOESM2_ESM.xlsx-FBiPSCvshNECiPSC_UP-GeneName
Genes (17): AHNAK ARRB1 DIAPH2 EPS8L2 IER3 IFIT2 IGFBP7 MT1E MT1F MT1G MT1X MT2A MXRA8 SPINK5 SPSB2 TFAP2C TRDN
